Source: Rummagene, which extracts columns of genes from supplementary tables. Genes are given as human symbols even where the study used another organism, and not in the table's order.

Genes (60): PLSCR3 ZNF768 SFR1 RAB8A ZNF143 TBX6 SH2B1 ALOXE3 CD34 HEBP1 MANSC1 SHBG STN1 ITPRIP PDF MVP PTDSS2 BMF HES7 CDIPT CDKN1B PHGR1 PFAS GDPD3 NQO1 SEZ6L2 KIF22 ATP2A1 ZNF48 RPL26 COG8 KNSTRN PAGR1 WWP2 FLT1 APOLD1 PPP4C CYB5B TAOK2 BORCS6 SLK AURKB GSTO2 GPR176 HIRIP3 WEE1 CHD3 IRAG1 ARHGEF15 SLC46A3 AP1M1 NAA38 KCTD13 MED26 EMP1 ALDOA SBF2 RANGRF EIF4A1 GPRC5A
Column: JCB_202211125_TableS2.xlsx-Table_S2d-Nearest_Ensembl; JCB_202211125_TableS2.xlsx-Table_S2d-Gene_Name

Genes (78): HNRNPUL1 DPH1 SMG6 BCAR1 DARS1 GADD45B HTRA3 ZNRF1 KLRC1 LTBP4 SRR LDLR MLH3 PROX2 HIVEP1 IL4R CD69 DNALI1 FHL3 MEAF6 PRKCSH TXNDC5 CEACAM21 NEK9 SLC34A1 MIDEAS BHLHA9 CLEC1A HIC1 RRAGC INPP5B RHOB SGSM2 KANK2 ZFP1 SCARF1 MTF1 ANGPTL8 EOMES RTN4RL1 WDR81 GNL2 PUM2 MYO1C SMYD4 FBXL13 ARMC10 STK40 NMNAT1 CDC42 SLC25A33 CCDC97 PEAK3 CMC1 LDLRAD2 CTRB2 ECSIT TBC1D14 MICAL2 RAP1GAP SLC25A37 SH3TC1 PRPF8 H6PD ENTPD4 BCKDHA TMEM91 STX7 OVCA2 LDAH EDN1 SPSB1 CCN2 BLOC1S5 ACYP1 UTP11 ERG28 PLPPR2
Column: JCB_202211125_TableS2.xlsx-Table_S2e-Nearest_Ensembl

Genes (79): CCN2 GADD45B BCKDHA RRAGC ECSIT HTRA3 STK40 TBC1D14 SH3TC1 DNALI1 FBXL13 EOMES ARMC10 PEAK3 LDLRAD2 PRPF8 TMEM91 MTF1 ZNRF1 CCDC97 PLPPR2 RAP1GAP ACYP1 PROX2 EDN1 HIC1 CTRB2 OVCA2 NEK9 MIDEAS MLH3 ERG28 SGSM2 FHL3 SLC25A37 SPSB1 ZFP1 SLC34A1 CDC42 WDR81 CLEC1A HNRNPUL1 H6PD CEACAM21 LTBP4 GNL2 SCARF1 ZFHX3 STX7 KLRC1 TXNDC5 ANGPTL8 CD69 CMC1 DPH1 MEAF6 SLC25A33 NMNAT1 BCAR1 DARS1 SMG6 LDLR KANK2 PUM2 SMYD4 LDAH RHOB INPP5B HIVEP1 PRKCSH BLOC1S5 SRR UTP11 MICAL2 RTN4RL1 IL4R ENTPD4 BHLHA9 MYO1C
Column: JCB_202211125_TableS2.xlsx-Table_S2e-Gene_Name

Paper: PMC10794123
